Paper: PMC12514257
Source: Rummagene, which extracts columns of genes from supplementary tables. Genes are given as human symbols even where the study used another organism, and not in the table's order.

Column: 41467_2025_64069_MOESM1_ESM.pdf-6-Gene_name
Genes (16): AXIN2 RELN PPARA MYC CCND1 FGB AFP CEBPA TF LGR5 ACTB PPARD WNT3A A1CF WLS ALB
